Gene lists read by software from the paper's tables and supplementary files (Rummagene). Names were converted to human gene symbols, whatever the organism studied; row order is not kept.

Genes (34): ACE, ADAM17, AKR1B1, AKR1C1, C1S, CA2, CASP1, CYP2C8, CYP2C9, DHFR, DHODH, EGFR, GP1BA, HPRT1, IL2, JAK2, JAK3, KDR, KIT, MAPK12, MAPK14, MMP12, MMP13, MMP2, MMP9, NOS2, NR1I2, NR3C1, PDPK1, PPARA, PPARD, PPARG, RAC1, RXRA
Column: DataSheet3.xlsx-Sheet1-Unnamed_0
Caption: Click here for additional data file

Genes (35): ADAM17, AKR1B1, AKR1C3, CA2, CYP2C9, DHFR, DHODH, EGFR, GLO1, GSTP1, HPRT1, IL2, JAK2, JAK3, KDR, KIT, MAPK12, MAPK14, METAP2, MMP12, MMP13, MMP2, MMP9, NOS2, NR1I2, NR3C1, NR3C2, PDPK1, PLA2G2A, PPARA, PPARG, RAC1, RXRA, SYK, VDR
Column: DataSheet3.xlsx-Sheet1-Unnamed_1
Caption: Click here for additional data file

Genes (65): ACE, ADORA2A, ADRB2, AKR1C3, AKT1, ALOX5, BAZ2A, CA2, CAPN1, CASP1, CBX8, CCNE1, CCNE2, CDK2, CDK7, CLK1, CTSB, CYP19A1, CYP2C19, CYP2C9, CYP51A1, EGFR, ESR1, F3, FGFR1, GBA2, HSD11B1, HSD11B2, IGF1R, IL18, IL1B, LYN, MAP3K10, MAP3K12, MAPK1, MAPK14, MAPK8, MAPK9, MDM2, MET, MMP1, MMP2, MMP9, NFKBIA, NOS1, NR1I2, PARP1, PDGFRB, PER2, PIK3CA, PRKCA, PTGES, PTGS2, PTK2, ROCK2, ROS1, SCD, SLC18A2, SLC22A2, SLC2A1, SRC, SYK, TLR4, TNF, XIAP
Column: DataSheet2.xlsx-Sheet1-Unnamed_1
Caption: Click here for additional data file

Genes (10): ACE, ADAM17, AKR1B1, EGFR, IL2, KDR, KIT, MAPK14, MMP9, NOS2
Column: fphar-12-704040.nxml--Gene_name
Caption: EGFR, MMP 9, IL-2, Mapk14, KDR, and the other five proteins (as shown in **Table 2**)  The topological parameters of the 10 key targetsEGFRMMP9IL2MAPK14KDRACENOS2ADAM17KITAKR1B1

Paper: PMC8520986
